Paper: PMC12151660
Source: Rummagene, which extracts columns of genes from supplementary tables. Genes are given as human symbols even where the study used another organism, and not in the table's order.

Column: mmc1.pdf-0-Gene_acronym
Genes (16): COA4, MYH8, FADS2, SLC44A4, MYH1, MAPK8IP3, NCOA6, MYH4, MYH2, SNTG1, ANKS1A, PRMT5, OLFML2A, MORC2, CPS1, UGP2
